Paper: PMC8435701
Gene lists read by software from the paper's tables and supplementary files (Rummagene). Names were converted to human gene symbols, whatever the organism studied; row order is not kept.

Column: main.nxml--Protein
Caption: MRC5 cells, we identified 15 secreted proteins whose levels were upregulated upon TGF-β treatment (**Table 1**)  List of secreted proteins in the CM that are upregulated upon TGF-β treatment in MRC5 cells identified by quantitative proteomic analysis and their expressions in GSE139963, GSE92592, and GSE99621TGF-β versus controlpA2MIGFBP3SERPINE2PXDNPGS1THBS1SPARCAPOA1-ASCOL4A2TGFBIMMP2FN1IGFBP7COL12A1CYCS
Genes (14): A2M COL12A1 COL4A2 CYCS FN1 IGFBP3 IGFBP7 MMP2 PGS1 PXDN SERPINE2 SPARC TGFBI THBS1

Column: mmc2.xlsx-Supplementary_Table_1-Supplementary_Table_1_Up-regulated_DEGs_in_MRC5_cells_treated_with_CM_from_4-OHT-treated_vs_control_ATIIER_KRASV12_cells
Caption: Table S1
Genes (478): A2M ACBD6 ACVRL1 ADAMTS1 ADAMTS15 ADAMTS5 ADAMTS7 ADAMTS8 ADAMTS9 ADD3 ADGRA2 ADGRG6 ADGRL2 ADH1B ADH5 AK3 AKR1C1 ALDH2 ANGPT1 ANGPTL2 ANKH ANO4 ANTXR1 APLP2 APOE APP AREG ARHGAP28 ARHGAP6 ARHGEF25 ARL6IP5 ARRDC4 ATAD1 ATP2C1 ATP8B4 B2M B4GALT4 B4GALT5 BAMBI BDKRB2 BLOC1S6 BMF BMP2 BMP4 BMP5 BNIP3L BOC BTG1 BTN3A3 C14orf132 C1R C1RL C1S C1orf198 CADM1 CARD16 CASP1 CASP4 CCN4 CCNG2 CCNI CDH11 CDH6 CDIPT CDS2 CEBPB CEBPD CELF2 CERS2 CFH CFTR CHL1 CLMP CLU CMTM6 CNPY4 COL14A1 COL18A1 COL3A1 COL4A6 COLEC10 COLEC12 CPE CPXM1 CRISPLD2 CSGALNACT2 CSRP2 CTDSP2 CTSC CTSF CTTNBP2 CXCL12 CYBRD1 CYGB CYTL1 DAZAP2 DCN DENND2A DEPP1 DHRS3 DIO2 DPP4 DPYD DPYSL2 DRAM1 DUSP22 EDIL3 EDNRA EDNRB EEA1 EEF1A1 EEIG2 EFCC1 EFEMP1 ELOVL5 EMID1 EML1 ENOX1 ENTPD1 EPAS1 ETS2 EXT1 EXTL2 F2R F2RL2 FAM117B FAM20C FAM43A FAM8A1 FARP1 FAXDC2 FBLIM1 FBLN1 FBLN5 FBXO21 FERMT2 FEZ1 FGD6 FGL2 FHL1 FHL2 FILIP1L FMO2 FMOD FNBP1L FOXF1 FOXF2 FOXN3 FSTL1 FZD1 FZD4 GAA GABARAPL1 GALNT1 GBP2 GDE1 GDNF GEM GET1 GINM1 GJA1 GLUL GNAI1 GNG2 GOLPH3 GPC6 GPCPD1 GPR137B GPR153 GPX3 GREM2 GRIA4 GRK5 GUCY1A1 GUCY1B1 HBD HBP1 HEPH HIPK3 HLA-C HMOX1 HNMT HR HS3ST3B1 HSD17B2 HSPA2 ID1 ID2 ID3 IFITM1 IFITM2 IFITM3 IGFBP4 IGFBP5 IL13RA1 IL1R1 IL4R IL6R IL6ST IRF1 IRF2 IRF2BPL ITGA8 ITGB3 ITGB8 ITIH5 ITM2B ITM2C IVNS1ABP KCNJ2 KCTD12 KCTD3 KITLG KLF11 KLF9 KLHL24 KLHL5 LAMA4 LAMB1 LAPTM4A LEPROT LGALS3BP LMBRD1 LMCD1 LMOD1 LPAR3 LRP5 LSAMP LTBP3 LUM LUZP2 LXN MAN1A1 MAN1C1 MAP3K20 MARCKS MARCKSL1 MASP1 MBOAT2 MDK MEX3A MFAP4 MFSD6 MINPP1 MMD MMP2 MORF4L1 MRC2 MXI1 MYOCD NBL1 NCAM2 NCK2 NCKAP5 NCOA4 NDFIP1 NDRG4 NFASC NFE2L2 NID1 NPR3 NQO1 NR2F1 NREP NRG1 NTAN1 NTPCR NUCB1 NUDT4 OLFM2 OLFML2B OSMR OTULINL PALM PAM PBX1 PBXIP1 PCBP3 PCDH18 PCMTD1 PDE1A PDE4B PDGFD PDGFRA PDPN PDZRN3 PGD PHF10 PHLDA1 PIK3IP1 PLA2G4A PLAAT4 PLD3 PLPP1 PLPP3 PLPPR3 PLSCR1 PLTP PMP22 PNRC1 PNRC2 PODN PODNL1 POPDC1 PRKAR2B PROS1 PRRG1 PRRX2 PRSS12 PSAP PSME1 PTGER2 PTGR1 PTGS1 PTK7 PTN PTPN1 QPRT QSOX1 RAB11B RAB11FIP1 RAP2A RARRES1 RARRES2 RASL11A RASL11B RASSF2 RASSF4 RBMS1 RDH10 RECK RFTN1 RGS10 RGS2 RGS5 RHOBTB1 RIPOR3 RNF24 ROR2 RPS6KA2 RXRA S1PR1 S1PR3 SAMD11 SAMHD1 SAP30L SAT1 SCN3A SCP2 SCUBE3 SDC2 SEC62 SECTM1 SEL1L3 SEMA4D SEPTIN7 SEPTIN8 SERPINB6 SERPINB9 SERPINE2 SERPINF1 SERPING1 SESN3 SESTD1 SH3BGRL SH3BGRL2 SHISA3 SIAE SIPA1L2 SKAP2 SLA SLC12A8 SLC18B1 SLC29A4 SLC2A10 SLC35D1 SLC39A10 SLC39A6 SLC40A1 SLC44A1 SLC4A4 SLC6A6 SLC9A9 SLITRK6 SMAD7 SMAD9 SMIM14 SMPDL3A SNED1 SOCS3 SOD2 SOD3 SOX4 SPCS2 SPRY1 SSBP3 SSH2 ST3GAL1 STAT1 STAT3 STC1 STK38L STOM STOX2 SULF1 SULF2 SUSD6 TAPBPL TBC1D2B TBX2 TBX3 TBXAS1 TCF21 TEAD2 TEK TGFBI TGM2 THBS1 THRA TIPARP TLE1 TM9SF2 TMEM119 TMEM123 TMEM165 TMEM176A TMEM176B TMEM200C TMEM51 TMEM59 TMEM64 TMEM98 TMOD1 TMT1A TNFAIP1 TNFRSF11B TNFRSF19 TNFRSF21 TP53I11 TP53INP1 TPST1 TPT1 TRAM1 TRIB2 TRIM5 TSPAN11 TSPAN12 TSPAN2 TSPAN9 TXNIP UBE2D1 UBE2H UBE2L6 USP46 VASH1 VAT1L VCAM1 VGLL4 VSTM2L VSTM4 VTN VWA5A WARS1 WBP1L WDFY1 WFDC1 WNT2 WWTR1 XPR1 YPEL5 ZBTB34 ZBTB5 ZCCHC24 ZEB1 ZFAND5 ZNF503 ZNF608 ZNF711

Column: mmc6.xlsx-Supplementary_Table_5-Unnamed_30
Caption: Table S5
Genes (170): A1BG A2M ACTB ACTC1 ACTN1 ACTN3 ACTN4 AFP AHSG ALB ALDOA APOA1 APOM ATM B2M BGN BMX C1R C1S C3 C6orf15 CCDC137 CCDC146 CCDC73 CCSER1 CEBPG CFL1 CFL2 CLEC11A CLEC3B CLU COL12A1 COL1A1 COL1A2 COL2A1 COL3A1 COL4A2 COL5A1 COL5A2 COL6A1 COL6A2 COL6A3 CPSF1 CST3 CTHRC1 DCN DES DKK3 DNAH7 DTX3L ECM1 EEF1A1 ELMOD1 ENO1 ENO3 EZR FANCB FBLN5 FBXL19 FKBP1A FLNA FN1 FOXD2 FSTL1 GAPDH GAS6 GOLGA4 GSN H2AC12 H4C1 HBA1 HBB HBZ HHEX HOXA11 HSP90AA1 HSP90AB1 HSPA1L HSPA2 HSPA8 HTRA1 ICE1 IGF2 IGFBP3 IGFBP5 IGFBP6 IGFBP7 INHBA INVS ITIH2 ITIH3 ITIH4 KALRN KRT1 KRT10 KRT2 KRT3 KRT6B KRT76 KRT77 KRT9 LDHA LGALS1 LRRC70 LTBP2 LUM MAP2K1 MAP3K4 MFGE8 MIDEAS MMP1 MMP2 MORC3 MSN MYL6 MYL6B NNMT NUCB1 NUP93 PCOLCE PFN1 PKM PLOD1 POSTN POTEE POTEF POTEI PPFIBP2 PPIB PRDX1 PRDX2 PRDX6 PRKDC PTMS PXDN QSOX1 RANBP2 RBM11 RDX RGPD4 RPL36AL SERPINC1 SERPINE2 SERPINF1 SERPINH1 SH3BGRL3 SLC25A20 SLF1 SPARC SPON2 STX7 TAGLN TAGLN2 TEX15 TF TGFBI THBS1 TIMP1 TNKS TNNI3K TRIO TTC21A TUBA1A UBAC2 VCL VIM VPS13C VTN XIRP2 ZNF329

Column: mmc3.xlsx-Supplementary_Table_2-Supplementary_Table_2_Down-regulated_DEGs_in_MRC5_cells_treated_with_CM_from_4-OHT-treated_vs_control_ATIIER_KRASV12_cells
Caption: Table S2
Genes (463): ABHD12 ABL2 ACAT2 AHNAK2 AK5 ANKRD13A ANKRD17 ANKRD28 ANKRD52 ANLN ANXA1 ANXA2 AOX1 APOBEC3B ARHGAP22 ARHGAP29 ARHGAP33 ARHGDIA ARHGEF28 ARID1A ARMCX4 ASAP1 ASF1B ASPM ATAD2 ATAD3B ATP8B1 ATXN2L AURKA AURKB AXL BCAT1 BIRC5 BRCA1 BUB1 BUB1B BUB3 C1QBP CAD CAPN2 CAV1 CBX5 CCBE1 CCDC85B CCN1 CCNA2 CCNB1 CCNB2 CCND1 CCNE2 CCT5 CCT7 CD320 CD44 CDC20 CDC25C CDC6 CDCA2 CDCA3 CDCA5 CDCA8 CDH13 CDH4 CDK1 CDK2 CDKN3 CEACAM19 CENPA CENPE CENPF CENPH CENPM CENPU CENPW CEP250 CEP55 CHAF1A CHD2 CHTF18 CIP2A CIT CKAP2 CKAP2L CKAP5 CLDN1 CLTC CLUH CMSS1 CORO1C COTL1 CPA4 CREB3L1 CREB3L2 CRIM1 CSPG4 CTNNAL1 CUTA DAZAP1 DCBLD2 DDX21 DDX39A DENND3 DEPDC1 DHCR24 DHFR DIAPH1 DIAPH3 DKK1 DKK3 DLC1 DLGAP5 DNMT1 DOCK7 DOCK9 DPF3 DRAP1 DTL DTYMK DUSP5 DUSP6 DUT E2F1 EBNA1BP2 ECT2 EGFR EIF3B EIF4G1 EIF5A EIF6 EMC1 EMP1 EMP3 ENO1 ENOSF1 ENTPD6 EPG5 EPHA2 ERCC6L ESPL1 ESYT1 EWSR1 EZH2 EZR FAM111B FANCA FANCD2 FANCI FASN FBRS FEN1 FGF5 FHOD1 FJX1 FLNA FLNC FOSL1 FOXM1 FST FUS FXYD5 GADD45A GALNT5 GALNT6 GAS2L3 GAS6 GBF1 GCN1 GDF5 GGH GINS2 GLIS3 GOLGA3 GPC1 GTF3C1 GTSE1 H2AX H2AZ1 HCFC1 HECTD1 HELLS HERC4 HJURP HK2 HMGA1 HMGA2 HMGB2 HMGN2 HMMR HNRNPA1 HNRNPA2B1 HNRNPA3 HNRNPD HNRNPDL HNRNPH1 HNRNPH3 HNRNPM HNRNPUL2 HSPA9 HSPG2 HTT ILF3 INCENP INSIG1 IPO5 IQGAP1 IQGAP3 ITGA3 ITGA6 ITGB5 KCNMA1 KIAA1217 KIF11 KIF14 KIF15 KIF18B KIF20A KIF20B KIF22 KIF23 KIF2C KIF4A KNL1 KNSTRN KPNA2 LAMA1 LDLR LGALS1 LIG1 LIMA1 LIMD1 LMNA LMNB1 LMNB2 LMO7 LOX LOXL2 LRRC15 LTBP1 LTBP2 MAD2L1 MAP2K3 MARCHF4 MCM10 MCM2 MCM3 MCM4 MCM5 MCM6 MCM7 MDN1 MET MGLL MICAL2 MKI67 MLPH MOK MRPL23 MT-ND1 MT1E MTCL2 MTHFD1 MXD3 MYBL1 MYBL2 MYDGF MYH9 MYO5A MYOF MYPN NASP NAV2 NAV3 NCAPD2 NCAPG NCAPG2 NCAPH NCEH1 NCOR2 NDC1 NDC80 NEK2 NES NIBAN1 NIN NIPAL3 NKTR NLRP1 NME1 NPM1 NSD2 NT5E NUCLEOLIN NUDT1 NUF2 NUP188 NUP205 NUP214 NUSAP1 ODC1 ORC6 OSBPL3 OXTR PABPC4 PAICS PBK PCLAF PCNT PDCD11 PDCD1LG2 PEAR1 PEG10 PFAS PIEZO1 PIF1 PIK3CD PIMREG PKM PKMYT1 PLAUR PLEC PLK1 PLOD3 PLP2 POC1A POLD2 POLE POLE2 POLQ POLR1A POU2F2 PPP1R14B PPP1R15A PPRC1 PRDX6 PRKCA PRPS1 PRR11 PRR12 PRSS23 PSG5 PSMD2 PSME4 PTPN23 PTTG1 PTX3 PVR PXN PYGB RAB3B RACGAP1 RAMP1 RANBP1 RAPGEF2 RBM3 RBMX RECQL4 RGMB RIN1 RNF115 RPL22L1 RPS2 RRM2 RRS1 RUVBL2 S100A10 S100A6 SACK1D SAMD4A SCARA3 SCD SCN8A SCN9A SEC16A SEMA3C SEMA7A SERPINB7 SERPINE1 SF3B3 SFPQ SFRP1 SH2D5 SHCBP1 SKA3 SLC14A1 SLC25A22 SLC29A1 SLC7A1 SLIT2 SMAD3 SMC2 SMC4 SMPD4 SND1 SNRPA1 SON SPAG5 SPC24 SPOCD1 SPON2 SPTBN1 SREBF1 SRM SRRT SSTR1 STMN1 SYNCRIP SYTL2 TACC1 TACC3 TAF1 TAGLN2 TCOF1 TENM3 TFPI2 TICRR TIMELESS TIMP2 TK1 TLN1 TMEM158 TNFRSF12A TNFSF4 TNS1 TOP2A TPX2 TRAM2 TRHDE TRIM25 TRIM55 TRIO TRIP13 TROAP TSPAN5 TTK TUBA1B TUBA1C TUBB4B TYMS UACA UAP1 UBE2C UBE2S UGGT1 UHRF1 USP24 USP53 UTP20 UTRN VEPH1 VIM WDHD1 WDR62 WNK4 WNT5B XYLT1 ZC3H13 ZMIZ1 ZMIZ2 ZNF469 ZNF703 ZWILCH ZWINT ZYX

Column: mmc8.xlsx-Supplementary_Table_7-Supplementary_Table_7_List_of_up-regulated_DEGs_in_human_lung_fibroblasts_treated_with_vs_without_TGF-β_GSE139963
Caption: Table S7
Genes (427): ADAM12 ADAM19 ADAMTS10 ADAMTS6 ADAMTS8 ADAMTSL2 ADTRP AEBP1 AGPS AK4 ALDH18A1 ALDH1A3 ALDH1B1 ALKAL1 AMIGO2 ANGPT1 ANGPTL1 ANKRD44 APCDD1L APLP1 ARPP21 ASPN ASXL3 ATRNL1 B3GALT1 B3GALT2 BCHE BGN BHLHE40 BICC1 BOC BPGM C2CD3 CACNA1H CADM1 CAPN6 CCDC188 CCDC8 CCIN CCN1 CCN2 CCNA2 CD163L1 CD200 CD82 CDA CDC42EP3 CDH6 CDK6 CEMIP2 CFAP410 CGNL1 CHRNA1 CHST2 CHST6 CILP2 CLEC1A CNIH2 COL10A1 COL11A1 COL15A1 COL1A1 COL1A2 COL22A1 COL3A1 COL4A1 COL4A2 COL5A1 COL7A1 COL8A1 COMP COQ4 COXFA4L2 CPN2 CRHBP CRLF1 CSRNP1 CSRP2 CST1 CST4 CTHRC1 CTPS1 CXXC4 CYP27B1 DACH2 DACT1 DCBLD1 DGKI DKK1 DKK2 DNAJC12 DOCK10 DPYSL3 DSE DSG2 DSG3 DSP DYNC1I1 EDN1 EEF1AKMT4 EFCAB12 EGR2 ELAPOR1 ELFN2 ELN EML5 ENC1 EPHA5 EPHA7 EPHB2 ERBB4 ESM1 ESR1 ETV5 ETV6 F2RL1 FAM161A FAM43B FAP FAT4 FBLN5 FBN1 FBN2 FBXL22 FGD6 FGF14 FIBCD1 FKBP7 FLNB FN1 FOXS1 FRK FRMD5 FRY FST FSTL3 FZD2 FZD4 FZD8 GABBR2 GABRB2 GADD45B GAL GALNT10 GAP43 GAS6 GDNF GFRA1 GJA1 GLI1 GLS GLT8D2 GPBAR1 GPX7 GUCY1A2 HAPLN1 HAPLN3 HAS2 HAUS7 HES1 HHAT HHIP HID1 HMCN1 HOMER1 ICOSLG IER3 IGF1 IGFBP3 IGFBP7 IL11 IL21R IL7R INHBE ITGA11 ITGA9 ITGB5 ITGBL1 JUNB KCNH1 KCNJ6 KCNK6 KCNMB4 KCNN4 KIAA1755 KIF26B KISS1 KLF10 KLHL31 KLHL4 KLHL8 KRT17 KRT7 KRT80 KSR1 LAMA1 LAMC2 LAT2 LCE3A LDLRAD4 LFNG LIMS1 LMCD1 LMO4 LMTK3 LNX1 LOXL2 LOXL4 LRRC15 LRRC17 LTBP2 LUZP2 MAGEH1 MAGEL2 MAP3K7CL MAP3K9 MDFI MET MEX3A MFAP2 MFAP4 MFAP5 MFSD2A MICAL2 MKX MLLT11 MMP1 MMP10 MMP13 MMP2 MOV10L1 MPP4 MPZL3 MTUS1 MYOCD NALCN NANOS3 NEDD9 NEGR1 NETO2 NGF NOG NOTUM NOX4 NPAS2 NPIPA9 NREP NRK NRP2 NTM NXPH4 OGN OLFM2 OLFML2B OMD P3H1 P3H4 P4HA1 P4HA3 PAG1 PAWR PCDH10 PCDH19 PCDH9 PDCD1LG2 PDE11A PDE4D PDGFRL PDPN PFKL PGBD5 PGM1 PGM2L1 PHGDH PI16 PKNOX2 PKP1 PLA2G3 PLCH1 PLCXD2 PLN PLOD2 PLPP4 PLXDC2 PLXNA2 PMEPA1 PNMA8C PNP PODNL1 POGLUT2 POMT2 POSTN POU2F2 PPIB PPP1R13L PRG4 PROC PRR5L PRSS23 PRSS3 PRSS35 PSAT1 PSTPIP1 PTGER4 PTPRN PXDN PXYLP1 PYCR1 PYCR3 RASEF RASGRP3 RASL11B RASSF9 RBP1 RCC2 RERG RFLNB RFTN2 RGPD6 RNF150 RNF152 ROBO2 RTKN2 RTL9 RUNX1 RUNX3 RYR2 S100A5 SAMD11 SCN7A SCX SEMA3C SEPTIN11 SERPINB7 SERPINE1 SERPINE2 SERPINH1 SERTAD4 SFXN2 SGCD SGCG SGK1 SH3PXD2A SH3RF3 SHROOM2 SHROOM4 SKIL SLC16A2 SLC17A9 SLC2A1 SLC38A4 SLC38A5 SLIT3 SLITRK3 SMAD7 SMCO4 SMIM43 SMOC1 SNCAIP SNTG2 SOWAHB SPARC SPDL1 SPECC1 SPHK1 SPOCK1 SPRY2 SRPX2 ST6GAL2 ST6GALNAC3 ST8SIA4 STK32A STK33 STMN2 SUCNR1 SULT1C4 SYNDIG1 SYNE1 SYT16 SYTL5 TACSTD2 TAGLN3 TBC1D16 TCF4 TENM3 TEX2 TGFB1 TGFBI THBS1 THUMPD2 TLE2 TLR5 TMC7 TMEM132B TMEM171 TMEM237 TMEM92 TNC TNFRSF12A TNFSF18 TNFSF4 TPM1 TREH TRIB2 TRIL TSLIG3A TSPAN13 TSPAN2 TSPAN33 TTLL6 TYRP1 UCN2 VCAN VDR VWDE WNT11 WNT5A WNT5B XIRP2 XKR5 XYLT1 ZFP42 ZNF365 ZNF66 ZNF853 ZPLD1 ZSWIM4
